Paper: PMC5716732
Gene lists read by software from the paper's tables and supplementary files (Rummagene). Names were converted to human gene symbols, whatever the organism studied; row order is not kept.

Column: oncotarget-08-98322-s002.xlsx-Sheet1-Supplementary_Table_1_Genes_of_chromatin_accessibility_change_during_EMT
Caption: on the time point and the nature of chromatin change (i.e., closure or opening) (**Supplementary Table 1**)
Genes (740): AARS1, AASS, ABCF1, ABHD5, ACACB, ACP1, ACTR3, ADAM23, ADGRB2, ADGRL2, AGA, AGBL5, AGPAT1, AGPAT5, AIRIM, AKAP8, AKTIP, ALG3, ALG5, ALKBH3, AMZ2, ANAPC16, ANAPC7, ANKRD49, AP1M1, AP4B1, APBA3, ARL1, ARNT, ARRDC1, ARSK, ASCC1, ASPM, ASTN2, ATAD2, ATAD2B, ATF2, ATF5, ATG4A, ATOH8, ATP1B3, ATP2C1, ATP5ME, ATP5PB, ATP6V1B2, ATP9B, B2M, B3GALT4, BAG2, BAG6, BANP, BBX, BCAS3, BCCIP, BCL11A, BCL2L11, BCL6, BCL7C, BCLAF1, BDNF, BLM, BMI1, BORCS8-MEF2B, BPNT1, BRD4, BRK1, BRPF3, BTBD10, C10orf105, C11orf71, C1S, C1orf174, C20orf96, C9orf72, CACNA1C, CACNA2D2, CACUL1, CACYBP, CADM1, CALM2, CAMTA1, CAPZA2, CASC3, CBFA2T2, CCDC174, CCDC97, CCHCR1, CCNI, CD81, CDC40, CDC50A, CDC7, CDH23, CDK12, CDKAL1, CENATAC, CENPF, CENPT, CEP104, CEP120, CEP20, CEP89, CEPT1, CFAP52, CFAP70, CFDP1, CHD6, CHGA, CHUK, CHURC1, CIP2A, CKLF, CKS1B, CLASP1, CLHC1, CLPTM1, CNEP1R1, CNIH1, CNPY4, COG6, COL16A1, COL4A5, COL4A6, COL7A1, COMT, COPG1, COPS2, COPS3, COPS4, COPZ1, COQ3, COX16, COX18, COX6A1, CPSF1, CREBZF, CSNK1E, CSTF2T, CTSK, CXorf38, CYRIB, DCAKD, DCBLD2, DCLRE1B, DCPH1, DDX25, DDX51, DESI1, DFFB, DHX16, DHX37, DHX8, DLX2, DMC1, DNAJC17, DNASE1L1, DOHH, DPF3, DPM1, DPP9, DRAM2, DRC3, DSE, DSN1, DTD2, DVL2, DYNC2I1, DYNLL1, DYNLT1, DYRK1A, DZIP3, E2F6, ECE2, EDEM2, EFCAB11, EID2, EIF3K, EIF4A3, EIF5, ELMOD3, ELOF1, EMX1, EPRS1, EPSTI1, ERCC2, ERCC6L2, ERGIC2, EXOC7, EXOC8, EXOSC8, FAAP24, FADS1, FAM135A, FAM169A, FAM174A, FAM193B, FAM204A, FAM89A, FANCC, FANCM, FANK1, FBXL15, FBXO31, FBXO5, FCHO2, FDFT1, FERRY3, FGD4, FKBP3, FKBP4, FLAD1, FLCN, FNBP1L, FOXM1, FPGT, FRA10AC1, FRAT1, FRMD5, FRMPD2, FTSJ1, FXYD5, GABPB1, GALK2, GDPD1, GEN1, GET1, GIN1, GINS1, GLIPR1L2, GOLGA3, GOLT1B, GPR108, GPRIN1, GRB2, GRK4, GRM1, GRPEL2, GSX2, GTF2E1, GTF2F2, GTF2H5, H1-2, H1-3, H2AC11, H2AC15, H2AC16, H2AC6, H2AC7, H2AC8, H2AJ, H2BC11, H2BC15, H3C2, H3C4, H4C5, HBE1, HBP1, HELLS, HELQ, HJURP, HLA-DOB, HLA-DQB1, HMGB1, HNRNPAB, HNRNPC, HNRNPD, HNRNPH1, HNRNPL, HNRNPUL1, HNRNPUL2, HOXB5, HOXC4, HOXC5, HSDL2, HSP90AB1, HSPA1A, HSPA4, HSPB6, ID2, IER3IP1, IFT25, IFT74, IGF1R, IL20RB, IL4I1, ILDR1, ILF2, IMMP2L, IMMT, ING4, INO80B, INO80D, INTS10, INTS5, IPO11, IPO9, IQSEC1, ITGB5, KAT6B, KBTBD4, KCNJ12, KCTD10, KDM3A, KDM5C, KDM8, KIF18B, KIF1B, KLF6, KLK1, KMT5B, KPTN, KRTAP2-4, LARP7, LAS1L, LEO1, LETM2, LGALS1, LGALS3, LIG3, LMBR1L, LMX1B, LRRC27, LRRC42, LRRC46, LRRIQ3, LRRN3, LSM11, LSM14B, LSM3, LYPD6B, MACO1, MAF1, MAML1, MAML2, MAP1LC3B, MAP3K7, MAP4K1, MAPKBP1, MAPRE1, MAPRE2, MAPRE3, MARS2, MARVELD3, MBLAC1, MCCC2, MED18, MED23, MED28, MED30, MED8, MEST, METTL16, MGME1, MKNK1, MLEC, MMP16, MNAT1, MOB1A, MOCS2, MOCS3, MON1B, MPLKIP, MPRIP, MPZL3, MRE11, MRFAP1L1, MROH8, MRPL10, MRPL13, MRPL17, MRPL22, MRPL54, MRPS18C, MSH5, MSX2, MTBP, MTCH1, MTMR8, MTPAP, MTRFR, MYCBP, MYH10, MYOF, MYPOP, N4BP2L2, NAA25, NAA38, NDUFA7, NDUFB4, NDUFS3, NDUFS7, NEIL3, NEMF, NEMP1, NF1, NFATC2IP, NFE2L1, NFYA, NHEJ1, NHLRC3, NIF3L1, NIPAL3, NKAP, NKTR, NME1, NME1-NME2, NMT1, NOAZFP, NOC4L, NOL11, NOL12, NOMO2, NOMO3, NOP14, NOP56, NOSIP, NPY1R, NRG4, NTM, NTPCR, NUAK1, NUBP1, NUBPL, NUMB, NUP35, NUP62, NUP98, OARD1, OBI1, OCEL1, OGDH, ORMDL2, OSBPL1A, OSTC, OTUD6B, PAGR1, PAXBP1, PDCD2L, PDCL, PDIA6, PDRG1, PEX11B, PFN1, PGAP2, PHF23, PIGK, PIK3R2, PITPNB, PKIB, PKP2, PLEC, PLEKHJ1, PLK4, PLOD3, PLRG1, PLS1, PNISR, PNRC1, POLDIP3, POLR2A, POLR2E, POLR3A, POMGNT2, POP1, POU2F1, PPFIBP1, PPIA, PPIL3, PPM1B, PPP1R18, PPP1R9A, PPP2R2C, PRC1, PRDM10, PRKAA1, PRKD2, PRKG1, PRMT1, PRMT7, PROSER1, PROSER3, PRR14L, PRRG2, PSG6, PSMB6, PSMC2, PSMD10, PTK2B, PTK7, PTPRN2, PTTG1IP, PUS3, PWP1, QKI, R3HDM1, RAB11B, RAB36, RABGGTB, RABL3, RAD51AP1, RAD51B, RAD54B, RARA, RASA3, RBAK, RBBP5, RBM15, RBM39, RBM7, RBPJ, RCC1, RDH10, RECQL, RELT, RETREG3, RETSAT, RFXANK, RFXAP, RGS4, RHNO1, RIDA, RIMS2, RIN3, RMND1, RNF167, RNF26, RNF32, RP2, RPL24, RPL26L1, RPL4, RPL41, RPL7, RPN2, RPP25, RPS18, RPS27A, RPS28, RPS6KC1, RPTOR, RSPH4A, RTEL1, RXRB, SAMD4A, SAMHD1, SAP18, SARNP, SCAMP2, SCAMP5, SCML1, SDHD, SDR39U1, SEL1L, SELENOO, SENP2, SERAC1, SERINC1, SETDB1, SF3A2, SFPQ, SGF29, SH2B1, SH3RF3, SH3YL1, SHARPIN, SHC1, SHMT2, SINHCAF, SKIC3, SLC16A2, SLC25A11, SLC25A23, SLC35A2, SLC39A10, SLC39A3, SLC39A7, SLC45A4, SLC4A1AP, SLC71A1, SLC7A6OS, SLC8A3, SMAP1, SMARCC2, SMC6, SMCO4, SMG5, SMG7, SNRK, SNRNP27, SNRNP70, SNX5, SPAG11B, SPRTN, SPRY4, SPRYD7, SPTBN4, SRSF9, SSR3, STAM, STIP1, STK32B, STX8, SUGCT, SUMF2, SUPT5H, SYNGR4, SZT2, TAF4B, TAF5, TAF6, TAOK1, TARDBP, TARS2, TASOR2, TBC1D12, TCERG1, TCF19, TDP1, TENM4, TEX9, TFAP4, TFG, THADA, THRB, TIA1, TIMM29, TIMM8B, TIPE1, TLE6, TMEM101, TMEM106C, TMEM143, TMEM161A, TMEM209, TMEM259, TMEM44, TMEM45A, TMEM79, TNFRSF1B, TNNI3K, TNRC18, TOM1L2, TOP2A, TP73, TRAFD1, TRAPPC5, TRIB2, TRIM32, TRIM35, TRIP4, TRNP1, TSEN2, TSLIG3A, TSLIG3B, TSPYL1, TSPYL4, TTBK2, TTC1, TTC32, TTC9, TTC9C, TTK, TTLL4, TUBG1, TXNRD2, TYK2, UBB, UBE2B, UBE2I, UBE2M, UBE3B, UGGT1, UQCC1, UQCRFS1, UQCRQ, UROS, USP30, VAC14, VEGFA, VIM, VPS25, VPS26C, VPS35L, VPS52, VPS53, VWC2L, WASF1, WBP1, WDR41, WDR47, WDR5B, WDR6, WDR77, XAB2, XIAP, XPC, XPO1, XRCC6, YEATS4, YIPF2, YJU2, ZBED5, ZBTB17, ZBTB20, ZBTB3, ZBTB4, ZBTB9, ZC3H6, ZDHHC9, ZFYVE19, ZGRF1, ZHX2, ZMPSTE24, ZMYM5, ZMYND8, ZNF138, ZNF180, ZNF24, ZNF25, ZNF254, ZNF260, ZNF285, ZNF329, ZNF414, ZNF431, ZNF438, ZNF444, ZNF547, ZNF566, ZNF581, ZNF638, ZNF770, ZNF787, ZNF793, ZNHIT1, ZRANB3, ZSCAN30, ZSWIM1, ZWILCH, ZZZ3

Column: oncotarget-08-98322-s002.xlsx-Sheet1-Unnamed_1
Caption: on the time point and the nature of chromatin change (i.e., closure or opening) (**Supplementary Table 1**)
Genes (759): ABCC2, ABCD1, ABCD2, ABHD8, ABI1, ACACA, ACIN1, ACOX1, ACTBL2, ACVR1B, ADAMTS6, ADARB2, ADGRA3, AFDN, AGO2, AGPAT1, AGR2, AHI1, AHRR, AJAP1, ALDH3B2, ALG3, ALKBH1, ALMS1, ALYREF, AMOT, ANAPC11, ANP32A, APEX1, ARHGDIB, ARHGEF10, ARID3A, ARID4B, ARLN, ARPP21, ARSK, ASB18, ASB9, ASPM, ATG10, ATP1B1, ATP2B4, AVPR2, B3GNT5, BABAM2, BAZ1A, BCAP29, BCAP31, BCAT1, BCKDHB, BCL6, BCL9, BEND6, BHLHE40, BLCAP, BLOC1S2, BORCS5, BRINP2, BTF3L4, BTG1, BTG4, BUD23, C12orf42, C14orf119, C17orf100, C17orf75, C19orf47, C1orf122, C1orf74, C20orf141, C3orf22, C5orf34, C8orf34, CABLES1, CACNA1A, CACNA1I, CACNG3, CACNG8, CALCR, CALD1, CALM2, CAMTA1, CASR, CASZ1, CBLB, CBX5, CCAR2, CCM2, CCNY, CCSAP, CCT6A, CCZ1B, CD164L2, CD81, CDH11, CDH12, CDH13, CDH15, CDK1, CDK12, CENPU, CEP20, CEP44, CEP85, CERS6, CFAP144, CFAP20, CFAP20DC, CFAP263, CFAP45, CFAP68, CHD1L, CHMP1B, CHMP4B, CHRNA6, CILP2, CIMIP1, CLDN4, CLMP, CLSTN2, CNBP, CNNM2, CNPY1, COG5, COL18A1, COL23A1, COL26A1, COMMD9, CORO1C, COXFA4, CPNE4, CRCT1, CREB3L4, CRTAM, CSGALNACT2, CSRP3, CTNNA3, CUBN, CWC22, CWC27, CXCL14, CYP27B1, CYP4F11, DBT, DCAF15, DCC, DCHS1, DCPS, DCTN5, DDA1, DDAH1, DDI2, DDR1, DDX19B, DDX52, DERA, DGKE, DGUOK, DHODH, DHX16, DIAPH3, DIP2C, DIXDC1, DLGAP5, DMD, DNAJC19, DNAJC30, DOHH, DSC3, DSE, DUS4L, DUSP12, E4F1, ECE2, ECI2, EDEM1, EFCAB11, EHF, EIF2AK1, EIF4E2, EIF4G3, ELK3, ELL2, ELOVL6, EML2, EMP1, ENOPH1, EPB41L5, EPHA1, EPS15, EPS8L1, ESYT2, ETAA1, ETNK1, EVC2, EVX2, EXD1, EXTL3, F11R, FA2H, FAF1, FAF2, FAM174A, FAM234A, FBXO8, FCRLA, FDXACB1, FGF1, FGF13, FHOD1, FLG, FLRT2, FMNL2, FMO2, FMR1, FNBP1, FOLR1, FOSB, FOXA1, FOXM1, FOXP1, FOXRED1, FUBP1, G6PC1, GABPB1, GADD45GIP1, GALNT10, GALNT2, GATA5, GATAD2B, GATC, GBP6, GCK, GCLC, GCN1, GCNA, GDAP2, GFPT1, GGA1, GGPS1, GLRA1, GNAI3, GNAL, GNAO1, GNG12, GPATCH2, GPR55, GPSM3, GRAMD2A, GRB7, GREB1, GRHL3, GRIK2, GRIN1, GRM7, GSG1L, GTF2H4, GTF3C1, GTPBP8, HAS2, HAUS5, HBG2, HDAC9, HECW1, HEY1, HIVEP2, HLA-DQB1, HLA-E, HMGCS1, HMGXB4, HNRNPA1, HNRNPDL, HOATZ, HOXA3, HOXC4, HPCA, HS3ST2, HS3ST3A1, HSPA12B, HSPA9, HTR3A, HYPK, ICAM5, IDH3B, IDS, IER3, IFNGR1, IFRD1, IFT172, IFT88, IGFL4, IGSF9, IGSF9B, IL1RN, IL36R, INPP5B, INSRR, INTS6L, IPO11, IPO13, IRAK4, IRF6, IRGC, IRX5, ITGAM, ITPKB, ITPR2, IVD, JAKMIP2, JHY, KAT6A, KATNIP, KCNA4, KCNIP1, KCNMA1, KCNQ2, KDM3B, KDM4A, KIAA0753, KIAA1143, KIF11, KIF15, KIF26B, KIFC1, KLF7, KLHL13, KLHL14, KLHL7, KPTN, KRR1, KRT5, KRTAP2-1, KSR1, KSR2, LAMA3, LDLR, LETMD1, LHCGR, LHFPL2, LIG4, LIN7A, LIN7B, LMBRD2, LMF2, LMNA, LMO7, LMX1A, LNP1, LRP4, LRRC28, LSG1, LTN1, LUZP2, LY6E, LYSMD2, MACF1, MAD1L1, MAGOHB, MAML2, MAML3, MAP2K6, MAP7, MAP9, MAPK15, MARCKS, MARK3, MBTD1, MCF2L2, MCM6, MDH2, MEAK7, MED18, MED31, MEIOB, MEOX1, METTL27, MIIP, MIMS2, MINAR1, MKS1, MLEC, MNAT1, MRGPRG, MRPL15, MRPL18, MRPL33, MRPL36, MRPL51, MRPS18B, MRPS21, MRPS25, MSMO1, MSRB1, MST1R, MTERF2, MTHFD2, MTOR, MTPAP, MVD, MYB, MYH10, MYO15A, N4BP3, NAA25, NARS2, NAV2, NCAPD2, NCAPH2, NCBP2, NCEH1, NDUFB7, NDUFC2, NDUFS4, NDUFS6, NDUFS7, NECAP2, NECTIN4, NEK7, NFYB, NGDN, NHSL1, NHSL2, NKX2-1, NKX2-4, NNMT, NODAL, NONO, NOP56, NOTCH4, NOVA2, NPY1R, NR3C1, NRBP2, NRCAM, NRG4, NRXN3, NSRP1, NTRK1, NUDT15, NUF2, NUP107, NUP35, OR51B6, OSBPL10, OSBPL3, OSBPL9, OSGEP, OSMR, PABIR2, PABIR3, PACRGL, PAGR1, PAK3, PALB2, PAQR7, PAX7, PBX1, PCDH9, PCDHB4, PCDHGA1, PDCD4, PDLIM5, PDPK1, PELI1, PEX13, PEX14, PEX39, PFN4, PHACTR4, PHF20, PHKG2, PI4K2B, PIK3R3, PIK3R4, PIN1, PIP4K2C, PLA2R1, PLD3, PLEKHG5, PMEPA1, PODNL1, POLDIP2, POLQ, PON2, PPFIBP2, PPP1R10, PPP1R18, PPP2R5A, PPP2R5C, PPT1, PRDM2, PRELP, PRKG1, PRNP, PRR11, PRRC2A, PRRT2, PRSS54, PRXL2A, PSMB2, PSMD6, PSPH, PTK2, PTPN3, PTPRJ, PTPRQ, PUS10, PUS7L, RAB17, RAB4B, RAB5B, RABEP1, RABGAP1, RAET1E, RALGPS1, RAPGEF3, RASIP1, RASSF10, RBFOX1, RBM41, RBM42, RBM47, REL, REXO1, RFX5, RGL2, RGMB, RHNO1, RIN1, RMDN3, RND3, RNF103, RNF14, RNF145, RNF149, RNF150, RNF214, RNF5, RPL14, RPL3, RPL4, RPS3A, RPTOR, RSL24D1, RSPH14, RTKN2, RTN2, RUNX1T1, RUNX2, RXRA, SAMD13, SAP18, SC5D, SCARA5, SCOC, SDHB, SDR16C5, SERINC4, SERPINA7, SERTAD2, SERTAD4, SESN2, SETDB1, SEZ6L2, SFSWAP, SGIP1, SH2D4B, SHCBP1, SIK2, SKA2, SKIC3, SKP2, SLC12A1, SLC12A2, SLC13A4, SLC16A9, SLC17A1, SLC18A1, SLC19A3, SLC25A3, SLC26A7, SLC2A12, SLC35B1, SLC35B4, SLC36A1, SLC39A1, SLC39A10, SLC39A2, SLC5A5, SLC67A1, SLC6A15, SLC71A1, SLC9C1, SLIRP, SLITRK2, SMARCAD1, SMARCC1, SMIM12, SMIM3, SMPD3, SNAPC1, SNCA, SNRNP200, SNTG1, SNX19, SORBS1, SOX3, SPAG16, SPATA7, SPATC1L, SPATS2, SPECC1, SPHKAP, SPIDR, SQLE, SREK1IP1, SRPRA, SRSF6, ST3GAL3, ST8SIA1, STAM, STAR, STARD8, STC1, STING1, STK10, STK16, STRADB, STX8, STYXL1, SYAP1, SYF2, SYNCRIP, SYNE2, SYT17, SYTL4, TAB2, TAF13, TARDBP, TARS2, TBC1D16, TBC1D19, TBC1D21, TBC1D22B, TBC1D8, TBCD, TBR1, TBX19, TCERG1, TCP1, TDP1, TEN1, TENT4A, TFAP2A, TFAP2D, TG, THAP1, THEMIS2, THOC1, THUMPD2, TIGD1, TIMM50, TINF2, TLR6, TM4SF1, TMCC2, TMEM154, TMEM217, TMEM248, TMEM79, TMPO, TMPRSS13, TMT1A, TNKS2, TNRC6C, TOMM70, TPH2, TPTE, TPX2, TRAPPC9, TREM1, TRIAP1, TRIM27, TRIM29, TRIM34, TRIM6-TRIM34, TRIM61, TRIM7, TRIOBP, TRIQK, TRMT10C, TRPM1, TSPAN12, TSPYL1, TTLL1, TTYH1, TUBB1, TULP4, TXNDC12, UBA5, UBAC1, UBE2C, UBE2N, UBQLN1, UBTD2, UBXN2B, UBXN7, UQCC2, USO1, USP30, USP42, UTP18, VANGL1, VASP, VAV3, VCP, VGLL4, VIP, VMA12, VPS11, VPS37C, VPS45, VTA1, WASL, WDR3, WDR44, WIPF1, WWC1, YAF2, YJU2, YRDC, YTHDC1, ZBBX, ZC3H13, ZDHHC19, ZFAND5, ZFP41, ZFYVE9, ZMAT2, ZMIZ1, ZMYND8, ZNF133, ZNF17, ZNF217, ZNF221, ZNF365, ZNF394, ZNF395, ZNF460, ZNF513, ZNF559, ZNF57, ZNF681, ZNF750, ZNF784, ZNF823, ZNF827, ZNF836, ZWILCH

Column: oncotarget-08-98322-s002.xlsx-Sheet1-Unnamed_2
Caption: on the time point and the nature of chromatin change (i.e., closure or opening) (**Supplementary Table 1**)
Genes (779): AAMP, AARS1, ABCC1, ABCF1, ABHD4, ABHD5, ABLIM1, ACP1, ACTR3, ADAM10, ADAT2, ADGRA2, AFAP1, AGBL5, AGRP, AGTPBP1, AIRIM, AKAP8, AKTIP, ALDH16A1, ALG3, ALKBH3, ALOXE3, AMD1, ANAPC7, ANG, ANGPTL5, ANK2, ANKRD11, ANKRD39, ANKRD55, ANTXR1, ANTXR2, AP1M1, AP2B1, AP2M1, APBA3, ARF3, ARHGAP18, ARL1, ARNT, ARSK, ASB8, ASNSD1, ASPM, ASTN2, ATAD2B, ATF2, ATF5, ATOH8, ATP2C1, ATP5PB, AURKA, B2M, BAG2, BAIAP2, BANP, BBX, BCAR1, BCAS3, BCCIP, BCL6, BCL7C, BCLAF1, BLM, BMS1, BORCS8-MEF2B, BPGM, BPHL, BPNT1, BRD4, BRK1, BST1, BTBD10, C10orf105, C20orf96, C5orf22, CACUL1, CACYBP, CALM2, CALR, CAMK2A, CAMK2N1, CAMKMT, CAMTA1, CAPZA2, CASP3, CBFA2T2, CCHCR1, CCNI, CCT6A, CD1C, CD93, CD96, CDC40, CDC50A, CDC7, CDH18, CDH23, CDK12, CDKAL1, CDS2, CENATAC, CENPF, CENPT, CEP104, CEP120, CEP126, CEP164, CEP20, CEP89, CEPT1, CFAP70, CHCHD6, CHD6, CHD8, CHFR, CHM, CHUK, CHURC1, CKS1B, CLHC1, CLINT1, CLIP2, CLPTM1, CLSTN2, CMTM7, CNEP1R1, CNIH1, CNOT11, CNPY4, CNTN4, CNTROB, COL4A5, COL4A6, COPS2, COPS3, COPZ1, COX16, COX18, COX7B, COX8A, CPLX2, CPSF1, CREBZF, CRTC2, CSRP2, CSTF1, CTDNEP1, CTSK, CXorf38, CYRIB, CYTH1, DAB1, DCPH1, DDX25, DDX51, DEPDC1, DESI1, DFFB, DGCR6, DHRS1, DHX16, DHX33, DHX37, DHX8, DNAI3, DNMT1, DOHH, DPF3, DPP10, DPP9, DPT, DRAM2, DRC3, DROSHA, DSE, DST, DVL2, DYNC1LI1, DYNC2I1, DYNLL1, DYNLT1, DYRK1A, ECE2, EDEM2, EIF1B, EIF4A2, EIF4A3, EIF5, EIF5A, ELMOD3, ELP4, ELP5, EMSY, EOLA2, ERC2, ERCC2, ERCC6L, ERCC6L2, ERGIC2, ERICH1, ERMP1, ETV5, EVC, EXOC7, FAAP24, FAM13A, FAM169A, FAM174A, FAM193B, FAM204A, FAM76A, FANCC, FBL, FBXL15, FBXO31, FERRY3, FGD4, FKBP8, FLOT1, FMNL3, FOS, FOXC2, FOXM1, FPGT, FRA10AC1, FRAT1, FYN, GALK2, GDPD1, GET1, GFOD1, GGCT, GIN1, GINS1, GLIPR1L2, GNAT3, GNB2, GOLGA3, GOLT1B, GPATCH2, GPR108, GPR176, GPR37, GPRIN1, GRB10, GRB2, GRK4, GRM1, GRPEL2, GTF2E1, GTF2F2, GTF2H5, H1-2, H2AC11, H2AC15, H2AC6, H2AC7, H2AC8, H2BC11, H2BC15, H3-3B, H3C2, H3C4, H4C3, H4C4, H4C5, HACL2, HBA1, HDAC4, HDAC5, HELQ, HIP1, HJURP, HLA-B, HLA-DQB1, HLA-G, HMG20A, HMGN5, HNRNPAB, HNRNPC, HNRNPL, HNRNPR, HNRNPUL1, HNRNPUL2, HSD17B8, HSP90AB1, HSPA4, HSPB6, ID2, IER3IP1, IFT25, IFT74, IGDCC3, IL4I1, ILF2, IMMP1L, ING1, ING4, INO80B, INPP4B, INTS10, INTS5, IPO11, IQSEC1, ITIH5, ITPRIPL2, JUN, KANK2, KAT6B, KBTBD4, KCNQ1, KCTD4, KDM3A, KDM5C, KDM8, KIAA0586, KIF13A, KIF1B, KLF6, KLHL25, KLK1, KLLN, KMT5B, L3MBTL1, LAMA4, LAMTOR5, LARP7, LARS2, LEO1, LETM2, LHFPL3, LIMS1, LMBR1, LRRC27, LRRC28, LRRC42, LRRFIP2, LRRIQ3, LSM14B, LSM3, MACO1, MAF1, MAGED2, MAJIN, MAML1, MAML2, MAP1LC3B, MAP3K7, MAPK14, MAPRE3, MAU2, MBLAC1, MBNL2, MCM6, MCOLN1, MDC1, ME2, MEAK7, MED15, MED18, MED23, MED28, MED30, MED8, METTL16, METTL21C, MGME1, MIIP, MKNK1, MLEC, MOB1A, MOCOS, MOCS2, MON1B, MORN4, MPLKIP, MPRIP, MRFAP1L1, MROH8, MRPL22, MRPL54, MRPS12, MRPS18C, MSI2, MTCH1, MTF2, MTHFD1, MTMR8, MTNAP1, MTPAP, MTR, MTRFR, MYCBP, MYCBP2, MYH10, NAA38, NAV2, NDUFB4, NDUFS3, NDUFS7, NECAP1, NEMF, NEMP1, NET1, NF1, NFATC2IP, NHEJ1, NHSL2, NINJ1, NKAP, NKRF, NKX2-2, NKX2-3, NME1, NME1-NME2, NMT2, NOAZFP, NOC4L, NOL11, NOL12, NOMO1, NOMO2, NOMO3, NOP14, NOP56, NOP9, NOSIP, NPM1, NR1H2, NR1I3, NTPCR, NUBP1, NUBPL, NUP107, NUP35, NUP62, NUP98, OCLN, OPN1SW, OPRPN, OR4C45, ORMDL2, OSBP, OSBPL1A, OSTC, OTUD6B, P4HA2, PACS2, PAGR1, PAK2, PAOX, PAXBP1, PCNA, PDIA6, PDRG1, PERP, PEX3, PGAP2, PHC3, PIGK, PIH1D1, PIK3C3, PIK3R2, PIN4, PITPNB, PIWIL4, PKNOX2, PLAAT5, PLAGL1, PLEKHJ1, PLEKHO2, PLK4, PLRG1, PLS1, PNKD, POLDIP3, POLR2A, POLR2E, POLR3A, POLR3E, POMGNT2, POTEF, PPFIA4, PPFIBP1, PPIA, PPM1B, PPP2R3A, PPP2R5A, PRC1, PRDM10, PRH1, PRIMPOL, PRKD2, PRMT1, PROSER3, PRR11, PRR14L, PRR4, PRRG2, PRSS37, PSG3, PSMB6, PSMC2, PTCHD1, PTEN, PTK2, PTK2B, PTMA, PTPN21, PTPRF, PUS3, PWP1, QTRT1, R3HDM1, RAB11A, RAB11B, RAB40B, RAB6A, RABGGTB, RABL3, RAD51AP1, RAD51B, RAD54B, RAPGEF4, RBAK, RBBP4, RBBP5, RBM15, RBM39, RBM46, RBPJ, RDH10, RECQL, RETREG3, RETSAT, REXO1, RFXANK, RGS7, RHNO1, RHOA, RIN3, RMND1, RNASE4, RNF138, RNF150, RNF167, RNF220, RNF26, RNPC3, RPL24, RPL7, RPN2, RPS18, RPS27A, RPS3A, RPTOR, RSBN1, RTEL1, RTL5, S100A12, SACM1L, SAMD12, SAMHD1, SAP18, SARNP, SARS2, SART1, SC5D, SCAF11, SCAI, SCAMP5, SCAP, SDR39U1, SEC61A1, SELENOO, SEMA6B, SERAC1, SETDB1, SF3A2, SFPQ, SGF29, SH3BGRL, SH3RF3, SH3YL1, SHARPIN, SHC1, SHF, SHMT2, SINHCAF, SKA2, SKIC3, SLC13A3, SLC22A4, SLC25A11, SLC33A1, SLC39A3, SLC39A7, SLC8A3, SLC9A9, SMAD3, SMG5, SMG7, SNRNP27, SNRNP70, SNTB1, SNX5, SP2, SPATA17, SPATS2L, SPDL1, SPECC1L, SPHK2, SPRY4, SPRYD7, SPTBN1, SPTBN4, SREBF2, SRSF9, SSR3, ST3GAL5, ST6GAL1, STAG1, STAM, STAMBPL1, STARD13, STARD9, STIP1, SUFU, SUGCT, SUGP1, SUMF2, SYDE1, SYNGR4, SYNPR, SZT2, TAF4B, TAF5, TAF6, TAOK1, TARDBP, TARS2, TBC1D12, TBC1D5, TBCC, TBCK, TCERG1, TCF19, TCF7L2, TCTA, TEX9, TFAP4, TFG, THADA, THRB, THSD1, THY1, TIA1, TIMM29, TIMM9, TIPE1, TLE6, TMED4, TMEM106C, TMEM132D, TMEM143, TMEM161A, TMEM209, TMEM259, TMEM59L, TMEM79, TNFRSF1B, TNFSF10, TNNI3K, TNPO2, TNRC18, TOM1L2, TOP2A, TP53BP1, TP63, TP73, TPP1, TPST1, TRA2A, TRAFD1, TRAPPC1, TRIM25, TRIM26, TRIM32, TRIM35, TRIOBP, TRMT9B, TRNP1, TSEN2, TSLIG1, TSLIG3A, TSLIG3B, TSPYL1, TSPYL4, TTBK2, TTC9C, TTLL4, TTYH2, TUBA1A, TUBG1, TXNDC11, TYK2, UBE2F, UBE2I, UBTD2, UGDH, UQCC1, UROS, USP13, USP14, USP21, USP30, USP42, VCF1, VEGFA, VEZT, VIM, VPS35L, VPS52, VRK3, VTI1A, WASF1, WBP1, WDR25, WDR5B, WDR6, WDR77, WDR81, WDTC1, WFS1, XAB2, XPC, XRCC6, YEATS4, YIPF2, YJU2, YPEL2, ZBED5, ZBTB16, ZBTB17, ZBTB20, ZBTB3, ZBTB4, ZBTB9, ZC3H10, ZC3H6, ZDBF2, ZDHHC14, ZDHHC6, ZDHHC9, ZFAND3, ZGRF1, ZMYM5, ZMYND8, ZNF180, ZNF285, ZNF329, ZNF436, ZNF444, ZNF460, ZNF473, ZNF500, ZNF554, ZNF638, ZNF710, ZNF77, ZNF787, ZNF789, ZRANB3, ZSCAN30, ZSWIM1, ZSWIM4, ZZZ3

Column: oncotarget-08-98322-s002.xlsx-Sheet1-Unnamed_5
Caption: on the time point and the nature of chromatin change (i.e., closure or opening) (**Supplementary Table 1**)
Genes (1035): A2ML1, ABCB9, ABCC2, ABHD18, ABHD5, ABLIM1, ABRACL, ABTB2, ABTB3, ACADVL, ACAP2, ACHE, ACOT7, ACP1, ACSL1, ACTBL2, ADAM28, ADAMTS18, ADGRA3, ADGRE2, ADGRF1, ADGRG1, ADIPOR1, ADIRF, ADSS1, AFAP1L2, AFDN, AGR2, AIG1, AJAP1, ALCAM, ALDH3B2, ALDH9A1, ALOXE3, AMHR2, AMIGO3, ANKFY1, ANKRD10, ANKRD22, ANKRD28, ANKS1A, AP1G1, AP1M2, AP1S3, AP3B1, AP3B2, APC2, APH1A, ARG2, ARHGAP8, ARHGDIB, ARHGEF10, ARHGEF2, ARHGEF25, ARHGEF3, ARID1A, ARID1B, ARID3A, ARL13B, ARLN, ARPP19, ARSK, ARTN, ASPG, ATG10, ATG4A, ATG4D, ATM, ATMIN, ATP9B, ATPAF2, AVPR2, AXIN1, AXIN2, B3GNT5, BABAM2, BACH2, BAIAP3, BAZ1A, BBS9, BCKDK, BCL11B, BCL2L12, BCL9, BHLHE40, BIRC3, BLOC1S2, BRCA1, BRD9, BRI3BP, BRINP2, BRIP1, BTBD10, BTG4, C10orf90, C10orf95, C11orf52, C15orf61, C15orf62, C19orf47, C1GALT1, C1orf210, C1orf226, C1orf74, C2orf15, C3orf22, C3orf52, C9orf153, CACNA1I, CALML3, CAMKK2, CAMTA1, CAPNS1, CARD10, CARNS1, CASZ1, CAV2, CBFA2T3, CBLC, CBLL1, CCDC121, CCDC18, CCDC186, CCL22, CCL27, CCM2L, CCN4, CCNB1, CD164L2, CD46, CD96, CDC42SE1, CDC50A, CDC50B, CDH1, CDH13, CDH15, CDHR2, CDK1, CDS1, CEACAM19, CELF5, CEP104, CEP95, CERS6, CES2, CETN2, CFAP20DC, CFAP263, CFAP45, CHCHD6, CHD2, CHD5, CHDH, CHIA, CHKA, CHMP1B, CHPF, CHRNA6, CHST6, CIAO2B, CIART, CIITA, CIMIP1, CIP2A, CLCN6, CLDN1, CLDN4, CLDN7, CLHC1, CLMP, CLP1, CLTRN, CLUL1, CMIP, CNKSR1, CNMD, CNP, CNR2, COG5, COL17A1, COL25A1, COQ8B, CPNE4, CPSF4L, CRADD, CRB3, CRCT1, CRTAM, CRYM, CRYZL1, CSNK1A1, CST6, CTDNEP1, CUBN, CUL4A, CWC22, CXCR1, CYP4A11, CYP4F11, CYTH1, DAPP1, DBT, DCAF17, DCHS1, DCLK1, DCP2, DDIT4, DDR1, DDX25, DDX5, DENND2B, DENR, DEPDC5, DFFB, DGUOK, DHDH, DHRS1, DHRS13, DHRS3, DIP2C, DIXDC1, DLG1, DLG4, DMAC2, DMTN, DNAJC10, DNAJC17, DNAJC5B, DNASE1L3, DNM3, DNMBP, DOCK1, DOCK9, DOHH, DPM2, DPP10, DPP6, DPY19L3, DPYSL4, DROSHA, DSC2, DSC3, DSG2, DSG3, DUS4L, DUSP7, DUSP8, DUSP9, DYSF, DZIP3, E4F1, EBPL, EDEM2, EED, EEF1E1, EFCAB14, EFNA1, EFNA5, EFNB2, EGFR, EHF, EHMT2, ELF1, ELF3, ELK3, EMC3, EML2, EMP1, EMX1, ENO1, ENOPH1, EPB41L2, EPB41L5, EPC2, EPHA1, EPHA10, EPHA2, EPN3, EPS8L1, ERBB2, ERBB3, ERGIC2, ERRFI1, ESPN, ESRP1, ETNK1, EVA1A, EXOC1, EXOC3L2, EXOC3L4, EXPH5, F11R, F2RL1, FAAH2, FAF1, FAM135A, FAM167A, FAM25A, FANK1, FBLN2, FBXO21, FCGR2A, FFAR4, FGF10, FGFBP1, FGFRL1, FHIP1A, FHOD1, FKBP2, FLII, FLOT1, FOXA1, FOXD2, FRK, FTO, FUT1, FXYD3, GABARAPL1, GADD45GIP1, GALNT10, GALNT3, GAS2L1, GCDH, GCSAM, GDAP2, GFI1, GIPR, GMIP, GNAI3, GNAL, GNAS, GOLPH3L, GPC6, GPN1, GPR3, GPR37, GPX5, GRAMD2A, GRAMD4, GRB7, GRHL2, GRHL3, GRID1, GRIK2, GRM3, GRPEL1, GSE1, GSG1L, GSX2, GTF2IRD1, GTPBP8, H2AC16, H2AC25, H2BC26, H2BC9, H3C7, HAPSTR1, HAS2, HAUS5, HDAC4, HDAC9, HDGF, HECW1, HELLS, HES7, HEXD, HIC1, HLA-DOB, HLA-DPB1, HLA-DQB1, HLA-E, HNRNPDL, HOATZ, HOMER2, HOOK1, HOOK2, HOXA3, HOXB2, HRC, HSD17B8, HSH2D, HSP90AB1, HSPA12B, ICA1L, IFFO2, IFNK, IFRD1, IFT52, IGF1R, IGF2, IGF2BP2, IGSF8, IGSF9, IKZF1, IL17C, IL1B, IL1RN, IL23A, IL36R, IMMP2L, INF2, INS-IGF2, INSRR, IQCN, IQSEC2, IQSEC3, IRF3, IRF6, ISCU, ITGA2, ITGAE, ITGAM, ITGB2, ITGB8, ITGBL1, ITPKB, ITPKC, ITPR2, ITSN1, IVD, IVNS1ABP, JUP, KAT6A, KAT8, KCNIP2, KCNIP4, KCNJ10, KCNJ15, KCNK7, KCNV1, KCTD11, KDF1, KDM1B, KDM3B, KIAA0513, KIAA1143, KIF15, KIF20B, KLHL31, KLK6, KMT5C, KREMEN1, KRT17, KRT18, KRT5, KRT6A, KRT6B, KRT8, KSR1, L3MBTL1, L3MBTL2, LACTB2, LAMA3, LAMB3, LAMC2, LARP1, LCE1E, LCE1F, LCE3D, LCOR, LDLRAD1, LEMD3, LENG9, LHFPL2, LIG4, LIMA1, LIN7B, LIPG, LMF1, LMO7, LNX1, LNX2, LPIN3, LPL, LRATD2, LRP4, LRRC28, LRRC43, LSM2, LSR, LTB, LUZP1, LYPD1, LYPD3, LYSMD2, MACC1, MAD1L1, MAEA, MALL, MAML3, MAP2, MAP3K5, MAP4K1, MAP7, MARCKS, MARVELD3, MAST4, MAT2B, MBD2, MBD6, MBNL2, MCF2L2, MCM3, MDGA1, MED31, MEIOC, MEN1, MET, METTL8, MEX3D, MFSD8, MGRN1, MGST3, MIEF2, MIMS2, MISP, MLEC, MLLT11, MOB3B, MOB3C, MPZL2, MPZL3, MRAS, MRGPRG, MROH6, MRPS18A, MRS2, MRTFB, MSMB, MST1R, MSX1, MTCL1, MTHFR, MTIF3, MTMR11, MTOR, MYB, MYCL, MYH9, MYO10, MYO18A, MYO5C, NCAM1, NCEH1, NCK2, NCKIPSD, NDFIP2, NECTIN4, NEDD4L, NEK6, NEK7, NEK8, NETO2, NEURL3, NHSL3, NKTR, NKX2-2, NLRP3, NMNAT3, NOL12, NOP58, NOP9, NOSIP, NOTCH3, NOVA2, NPAT, NPNT, NPY1R, NR4A3, NRCAM, NRG4, NRP2, NRXN2, NSDHL, NSMCE2, NTNG2, NTRK1, NUDT15, NUDT22, NUP153, NXPH1, OCA2, ODAPH, OGFOD3, OSBPL2, OSBPL9, OSGIN2, OTUD6B, OVOL1, OVOL2, P2RX7, PA2G4, PACSIN1, PADI1, PAK4, PARD6B, PARPBP, PATJ, PAX7, PCDHA1, PCDHA2, PCDHA3, PCDHA4, PCDHA5, PCDHA6, PCDHA7, PCDHA8, PCDHB4, PCDHGA1, PCDHGA10, PCDHGA11, PCDHGA12, PCDHGA2, PCDHGA3, PCDHGA4, PCDHGA5, PCDHGA6, PCDHGA7, PCDHGA8, PCDHGA9, PCDHGB1, PCDHGB2, PCDHGB3, PCDHGB4, PCDHGB5, PCDHGB6, PCDHGB7, PCDHGC3, PCID2, PCNX2, PCP4, PDCD1LG2, PDE4DIP, PDK2, PDLIM5, PDZK1IP1, PEDS1, PEDS1-UBE2V1, PERP, PEX11A, PEX13, PEX14, PGBD5, PGM2, PHACTR4, PHF21A, PHLDA2, PI3, PI4K2B, PICK1, PIGG, PIGM, PIK3R4, PIK3R5, PIP4K2C, PIP5KL1, PKIG, PKM, PKP3, PLA2G4A, PLB1, PLCZ1, PLD3, PLEC, PLEKHF1, PLEKHF2, PLEKHG3, PLEKHG5, PLPP6, PLS3, PLXNA4, PMVK, PNMA8B, POLR1C, POLR1D, PPFIBP2, PPP1R13L, PPP2R5A, PRAG1, PRC1, PRDM16, PRKAG2, PRKCH, PRKCZ, PRKG1, PRNP, PROM2, PRPF40A, PRR23B, PRR5-ARHGAP8, PRR7, PRRC2A, PRRG2, PRRX2, PRSS22, PRSS36, PRSS54, PSEN1, PSMB8, PSMD10, PSMF1, PTGS2, PTHLH, PTK2B, PTP4A1, PTPN12, PTPN3, PTPRB, PTPRN2, PTRH2, PUS10, PUS3, PYCARD, PYHIN1, PYROXD1, R3HDM4, RAB11FIP4, RAB17, RAB19, RAB24, RAB25, RAB2B, RAB43, RABEP2, RABGAP1, RABGGTA, RAD51B, RALGPS1, RAP1GAP, RAPGEF6, RASAL1, RASEF, RASSF10, RASSF3, RASSF6, RB1CC1, RBBP8NL, RBFOX3, RBKS, RBM47, RBMS1, RDH13, REPIN1, REXO1, RFX5, RGL2, RGMB, RHBDL1, RHOQ, RIMS3, RIPOR2, RMDN3, RNASE7, RNF123, RNF157, RNF185, RNF220, RNF39, RNF43, ROBO1, RPF2, RPIA, RPL39, RPLP0, RPS27A, RPS3A, RSPH14, RUBCNL, RUNDC3A, RYR1, S100A14, SACK1A, SACK1B, SALL4, SBK2, SBNO2, SCAMP3, SCEL, SCNN1G, SCOC, SCP2, SDCBP2, SDHB, SDR16C5, SEC14L5, SEC23B, SEC61A1, SEMA4A, SEMA4B, SEMA5B, SEMA6A, SERPINB13, SERPINB5, SEZ6L2, SF3B6, SFN, SFSWAP, SFT2D2, SGIP1, SH2D2A, SH3BP4, SH3PXD2B, SH3RF1, SH3RF2, SH3YL1, SHQ1, SHROOM3, SIGIRR, SIK2, SIX4, SKAP2, SKIC3, SLC12A9, SLC16A14, SLC17A9, SLC25A21, SLC25A36, SLC26A7, SLC37A3, SLC39A10, SLC39A11, SLC39A2, SLC39A4, SLC4A11, SLC5A1, SLC60A1, SLFN5, SLITRK3, SMARCD2, SMOC1, SMPDL3B, SMURF2, SNN, SNRK, SNTG1, SNTG2, SNX19, SNX8, SORBS2, SORL1, SPAG1, SPAG9, SPATA2L, SPATA6L, SPATS2, SPIN1, SPINT2, SPRR1A, SPTLC2, SPTSSB, SRPRB, SRRT, ST14, STAB2, STAM, STAP2, STAR, STARD8, STAT6, STX19, STX2, SVIL, SVIP, SWSAP1, SYT1, SYT8, TAF11, TAF3, TAGAP, TAGLN2, TALDO1, TANGO6, TAP2, TASP1, TAX1BP1, TBC1D10A, TBC1D19, TBC1D22B, TBCD, TBCE, TBR1, TC2N, TEAD1, TEAD3, TEC, TECPR1, TES, TFAP2A, TG, THBS2, THEM5, THUMPD3, TIMM10, TIMM50, TINAGL1, TJP1, TJP2, TLK1, TMBIM6, TMC4, TMC8, TMCC1, TMCC2, TMED5, TMED9, TMEM154, TMEM168, TMEM217, TMEM248, TMEM40, TMEM44, TMEM63C, TMEM91, TMEM95, TMOD2, TMPRSS13, TMPRSS4, TMTC2, TNIP2, TNKS2, TNS4, TNXB, TOX4, TP63, TPMT, TRA2A, TRAF3IP2, TRAK1, TRAPPC9, TREM1, TRIM15, TRIM25, TRIM27, TRIM29, TRIM34, TRIM39, TRIM56, TRIM6-TRIM34, TRIP13, TRIQK, TRPM1, TRPT1, TRPV3, TRPV6, TSGA10, TSNARE1, TSPAN13, TSPAN33, TSTD1, TTC39C, TUBAL3, TXNDC17, TXNRD1, TYSND1, UBAC1, UBE2D1, UBE2Z, UBLCP1, UBXN11, UFSP1, UGGT2, UGT1A10, UGT1A6, UGT1A7, UGT1A8, UGT1A9, ULK3, USH1C, USO1, USP48, VAC14, VARS1, VASP, VAV3, VCL, VEPH1, VOPP1, VPS37C, VSIG10, VTA1, VTCN1, VWA3B, WDFY1, WDR3, WDR82, WDR93, WNT5A, WRAP73, WWOX, WWP2, XCL1, XDH, XKR9, XYLT1, YEATS4, YIPF3, YJU2, YOD1, YPEL5, YTHDC1, ZBED2, ZC3H7B, ZEB1, ZFP62, ZFR, ZFYVE9, ZMYND11, ZNF133, ZNF195, ZNF217, ZNF281, ZNF283, ZNF3, ZNF419, ZNF432, ZNF479, ZNF491, ZNF513, ZNF559, ZNF566, ZNF57, ZNF607, ZNF658, ZNF671, ZNF672, ZNF721, ZNF750, ZNF761, ZNF836, ZNRF1, ZP3, ZP4, ZSCAN30, ZYG11A

Column: oncotarget-08-98322.nxml--Accessibility_change_Day_2
Caption: induction in the HMEC system [33]. Unexpectedly, very few genes were found to intersect; **1**  Chromatin accessibility study identifies driver candidates during EMTDecreased (closed)IRF6MAP7PTPN3SNCAMST1RCYP27B1EPHA1CYP4F11GNALDDR1IL1RNWWC1TRIM29Increased (opened)RGS4ACP1VIM
Genes (16): ACP1, CYP27B1, CYP4F11, DDR1, EPHA1, GNAL, IL1RN, IRF6, MAP7, MST1R, PTPN3, RGS4, SNCA, TRIM29, VIM, WWC1
